Source: Rummagene, which extracts columns of genes from supplementary tables. Genes are given as human symbols even where the study used another organism, and not in the table's order.

Genes (8): CBL ASXL2 BCORL1 ASXL1 BCOR BRAF CALR BRINP3
Column: 13045_2025_1709_MOESM1_ESM.docx-0-ANKRD26

Genes (8): CREBBP CEBPA CUX1 CBLC DNMT3A CSF3R DDX41 CRLF2
Column: 13045_2025_1709_MOESM1_ESM.docx-0-CBLB

Genes (8): GATA1 FLT3 EZH2 ETV6 ETNK1 GATA2 FBXW7 ELANE
Column: 13045_2025_1709_MOESM1_ESM.docx-0-EED

Genes (8): IKZF1 IDH2 IL7R HRAS IDH1 GNAS IL2RG HNRNPK
Column: 13045_2025_1709_MOESM1_ESM.docx-0-GFI1

Genes (8): MPL KRAS MAP2K1 KDM6A JAK3 KMT2A KIT JAK2
Column: 13045_2025_1709_MOESM1_ESM.docx-0-JAK1

Genes (8): NPM1 PHF6 PIGA NRAS PAX5 PRPF40B PML NOTCH1
Column: 13045_2025_1709_MOESM1_ESM.docx-0-NF1

Genes (8): SF3A1 RAD21 SF1 SF3B1 RARA RUNX1 SETBP1 PTPN11
Column: 13045_2025_1709_MOESM1_ESM.docx-0-PTEN

Genes (8): STAT5A SRSF2 STAG2 STAT5B SMC1A STAG1 STAT3 SMC3
Column: 13045_2025_1709_MOESM1_ESM.docx-0-SH2B3

Genes (7): ZRSR2 TET2 TERT TP53 U2AF1 WT1 U2AF2
Column: 13045_2025_1709_MOESM1_ESM.docx-0-SUZ12

Paper: PMC12079890
